Paper: PMC10350077 (part 3 of 6)
Gene lists read by software from the paper's tables and supplementary files (Rummagene). Names were converted to human gene symbols, whatever the organism studied; row order is not kept.

Column: media-4.xlsx-Neuron_phospho_Up_500_EnrichR-Gene_symbol
Genes (1547): AAK1, AASDH, ABCB1, ABCF1, ABI1, ABI2, ABL1, ABL2, ABLIM1, ABLIM2, ABR, ACACA, ACAP3, ACBD5, ACIN1, ACLY, ACR, ACSL1, ACSS2, ACTBL2, ACTR3, ADAM22, ADAR, ADAT1, ADCY5, ADD1, ADD2, ADD3, ADNP, ADRA2A, ADRM1, AEBP2, AFAP1, AFDN, AFF4, AGAP2, AGFG1, AGTPBP1, AHCYL2, AHNAK, AHNAK2, AJM1, AKAP1, AKAP12, AKAP13, AKAP9, AKNA, AKT1, AKT1S1, ALG13, ALG2, ALS2, AMER2, AMOT, AMOTL1, ANAPC1, ANGPT1, ANGPTL5, ANK2, ANK3, ANKIB1, ANKRD17, ANKRD34A, ANKRD34B, ANKRD50, ANKRD54, ANKS1A, ANKS6, ANLN, ANO2, ANTXR2, AP3B1, AP3B2, AP3D1, APBA1, APC, APC2, APPL1, ARFGAP1, ARFGEF3, ARHGAP12, ARHGAP21, ARHGAP23, ARHGAP31, ARHGAP32, ARHGAP33, ARHGAP35, ARHGAP39, ARHGAP44, ARHGAP5, ARHGEF10, ARHGEF11, ARHGEF12, ARHGEF7, ARID1A, ARID3B, ARK2N, ARMCX3, ARMCX4, ARPP19, ARRB1, ART1, ARVCF, ASAP1, ASAP2, ASB4, ASXL2, ATAT1, ATF7IP, ATG9A, ATN1, ATP1A3, ATP2B1, ATP6V0A2, ATP6V1H, ATP7A, ATR, ATRIP, ATRX, ATXN2, ATXN2L, AUTS2, B4GALNT3, BACH1, BACH2, BAD, BAG1, BAG3, BAG4, BAIAP2, BASP1, BAZ1B, BCAS3, BCKDHA, BCL2L13, BCLAF1, BCLAF3, BCR, BEGAIN, BHMT2, BLTP1, BLTP3A, BLTP3B, BMPR2, BNIP2, BNIP3L, BOD1L1, BORCS6, BRAF, BRD1, BRD3, BRD4, BRD9, BRPF1, BRSK1, BRSK2, BRWD3, BSN, BTBD6, BTBD8, BUD13, BYSL, BZW1, C17orf75, C1orf198, C1orf21, C1orf35, C2CD2L, C2CD4A, C2CD4C, C2CD5, C9orf78, CAAP1, CABIN1, CACNA1E, CACNA1S, CACNA2D1, CADPS, CAGE1, CAMK1, CAMK2B, CAMK2D, CAMK4, CAMKV, CAMSAP1, CAMSAP2, CAMSAP3, CAMTA2, CAP1, CAP2, CARHSP1, CARMIL2, CARMIL3, CARS1, CASKIN1, CASP2, CASP3, CBARP, CBFA2T2, CBX3, CCDC150, CCDC160, CCDC25, CCDC62, CCDC68, CCDC81, CCDC82, CCDC85A, CCDC88A, CCDC88C, CCDC9, CCDC92, CCDC93, CCDC97, CCNH, CCNJ, CCNL1, CCNT2, CCNY, CCNYL1, CCP110, CD101, CD177, CD276, CD2BP2, CDC14A, CDC42BPA, CDC42EP4, CDH24, CDH6, CDK12, CDK13, CDK16, CDK17, CDKL5, CDKN1B, CDKN2AIP, CDS2, CDV3, CDX4, CELSR2, CELSR3, CEND1, CENPA, CENPB, CENPC, CENPE, CEP131, CEP170, CEP170B, CEP250, CEP41, CEP43, CERT1, CFHR2, CFL1, CGN, CHAMP1, CHCHD3, CHD2, CHD3, CHD4, CHD7, CHD8, CHD9, CHGA, CHGB, CIAPIN1, CIC, CIZ1, CLASP1, CLASP2, CLCC1, CLCN7, CLIP1, CLIP3, CLN6, CLPX, CLVS1, CMTR1, CNGA2, CNOT12, CNOT3, CNR1, CNTNAP2, COBL, COIL, COL12A1, COL3A1, COPA, COPB2, CP, CPNE1, CPSF2, CPSF4, CRACD, CRIP2, CRK, CRKL, CRMP1, CRTC1, CRTC3, CRYBG1, CRYBG3, CSDE1, CSNK1D, CSNK1E, CSTF3, CTDSPL2, CTNNA2, CTNNB1, CTNND1, CTNND2, CTR9, CTSG, CTTN, CTTNBP2NL, CUX1, CWC22, CXADR, CXCL1, CXCR4, CYB561, CYFIP1, CYFIP2, CYLC2, CYP4B1, DAB2IP, DACT3, DAP3, DAPK1, DBN1, DBNL, DCC, DCHS1, DCHS2, DCLK1, DCLK2, DCP1A, DCX, DDA1, DDIT4, DDX17, DDX23, DDX24, DDX43, DDX51, DEK, DENND1A, DENND2A, DFFA, DHCR7, DHRSX, DHX16, DHX29, DHX57, DIAPH1, DICER1, DIP2C, DIS3L2, DISP2, DLC1, DLG1, DLG2, DLG5, DLGAP3, DLGAP4, DMTN, DMXL1, DMXL2, DNAH14, DNAH5, DNAH7, DNAI4, DNAJA4, DNAJB1, DNAJB2, DNAJB7, DNAJC17, DNAJC5, DNAJC6, DNASE1L3, DNER, DNM1, DNM1L, DNM3, DNMT3A, DNMT3B, DNPH1, DOCK10, DOCK3, DOCK7, DPF2, DPP4, DPYSL2, DPYSL3, DPYSL5, DRC7, DRC9, DROSHA, DST, DTD1, DVL1, DVL3, DYNC1I1, DYNC1LI1, DYNC1LI2, EBLN2, EDC3, EDC4, EEF1D, EHBP1, EIF1AD, EIF2AK4, EIF2B5, EIF3A, EIF3B, EIF3CL, EIF4B, EIF4EBP2, EIF4ENIF1, EIF4G3, EIF5B, ELAPOR2, ELAVL2, ELAVL4, ELFN1, EML4, EMSY, ENAH, EP400, EPB41, EPB41L1, EPB41L2, EPB41L3, EPB41L4A, EPHA1, EPHB1, EPN1, EPN2, EPS15L1, ERBIN, ERC1, ERCC5, ERVV-1, ESYT2, ETV7, EVI5L, EVL, EVPL, EXOC1, EXPH5, F2R, FAF1, FAM117B, FAM131B, FAM135A, FAM169A, FAM171A1, FAM171A2, FAM171B, FAM219A, FAM219B, FAM234B, FAM47E, FAM53C, FAN1, FBH1, FBXL20, FBXO5, FBXW9, FCHSD2, FER, FGD1, FGD4, FGF12, FGF13, FGFR4, FHDC1, FHIP2B, FIBP, FIP1L1, FKBP15, FLCN, FLII, FLNA, FMN2, FMNL2, FNBP1, FNBP1L, FNBP4, FOLR2, FOXK1, FREM2, FRMD3, FRMD4A, FRMPD3, FRMPD4, FRS3, FRY, FSAF1, FSCN1, FSD1, FTH1, FUBP3, FXR2, FXYD7, FYN, FYTTD1, G3BP2, GAB1, GAB2, GABBR2, GABRA3, GAP43, GAPDH, GAREM2, GARRE1, GBA1, GBF1, GBP4, GCFC2, GCN1, GFPT1, GIGYF2, GIT1, GLCCI1, GLI3, GLIPR1L2, GMIP, GNAI3, GOLGA4, GOLGB1, GORASP2, GPATCH8, GPC2, GPCPD1, GPHN, GPM6A, GPN1, GPR162, GPRASP2, GPRIN1, GPRIN3, GPSM2, GRID1, GRK2, GRM2, GRM4, GSDMB, GSDMD, GSK3B, GSTCD, GTF2I, GTF3C1, GTPBP1, H1-2, H1-4, HAO2, HARS2, HCN4, HDAC2, HDGF, HDGFL3, HEATR5B, HECTD1, HECTD4, HECW1, HECW2, HERC1, HERC2, HEXIM2, HIC2, HID1, HIRIP3, HMBOX1, HMBS, HMGA1, HMGA2, HMGN4, HMMR, HMOX1, HNRNPA1, HNRNPA2B1, HNRNPC, HNRNPD, HNRNPH1, HNRNPM, HNRNPUL2, HRC, HS1BP3, HSD17B4, HSP90AA1, HSPBP1, HTATSF1, HTR2A, HTT, HUWE1, ICE1, IDH3G, IFT38, IFT54, IFT81, IGF2BP2, IGF2BP3, IGHMBP2, IGSF9B, ILF3, IMPA1, INA, INPP4B, INPP5F, IPO13, IPO4, IQSEC1, IRF2BPL, IRS2, IRX2, ISLR2, ITSN1, IWS1, JAKMIP2, JPT1, KAT7, KAZN, KBTBD11, KCNB1, KCNB2, KCNH2, KCNK10, KCNQ2, KCTD3, KDM1B, KDM4B, KGD4, KHDRBS1, KIAA0513, KIAA0930, KIAA1210, KIAA1549, KIAA1549L, KIAA1671, KIDINS220, KIF11, KIF13B, KIF15, KIF1A, KIF1B, KIF21A, KIF21B, KIF27, KIF2A, KIF3C, KLC1, KLC2, KLC4, KLHDC4, KMT2A, KMT2D, KNL1, KPNA2, KPNA4, KRI1, KRT18, KRT4, KRT6A, KSR1, KSR2, L1CAM, LAD1, LAMB1, LAMC3, LAP3, LARP1, LARP4B, LARP7, LBH, LCT, LDB1, LDB3, LEMD3, LEO1, LIMA1, LIMCH1, LIMD2, LIMK1, LIN28B, LMO7, LMTK2, LMTK3, LNPEP, LONRF1, LRCH2, LRFN1, LRFN4, LRRC47, LRRC4B, LRRN3, LRTM3, LSM14A, LSM14B, LUC7L3, LUZP1, LYSMD1, LYST, LZTS1, MACF1, MACO1, MACROH2A1, MACROH2A2, MAGEC1, MAGED2, MAGI1, MAGI3, MALT1, MAP1A, MAP1B, MAP1S, MAP2, MAP2K2, MAP2K4, MAP3K3, MAP3K5, MAP3K7, MAP4, MAP4K4, MAP4K5, MAP6, MAP7D2, MAPK1, MAPK10, MAPK14, MAPK3, MAPK8IP1, MAPK8IP3, MAPRE2, MAPRE3, MAPT, MARCKS, MARCKSL1, MARF1, MARK1, MARK2, MARK3, MAST1, MAST2, MAST4, MATR3, MB21D2, MBOAT7, MCF2L, MCM2, MCMBP, MDGA1, MEAF6, MED22, MEPE, MESD, METTL25, MEX3A, MFAP1, MFF, MGRN1, MICAL1, MICAL3, MICALL1, MIEF1, MINDY1, MINDY2, MINK1, MISP, MLLT6, MMP14, MORC2, MPHOSPH8, MPHOSPH9, MPRIP, MRGBP, MSANTD3, MSH3, MSL3, MST1R, MTA2, MTCL3, MTDH, MTFR1L, MTMR1, MTMR11, MTMR3, MTMR9, MTSS2, MTUS1, MTX3, MUC16, MYH13, MYH6, MYH9, MYO18A, MYO1A, MYO1B, MYO5A, MYO7B, MYO9A, MYO9B, MYPN, MYRFL, NAA16, NAB2, NACAD, NAPG, NASP, NAV1, NAV2, NAV3, NCALD, NCAM1, NCAM2, NCBP1, NCK1, NCK2, NCKAP5L, NCOA7, NDC1, NDEL1, NDRG2, NDST2, NEB, NECAB2, NECTIN1, NEDD4L, NEFH, NEFM, NEIL2, NEK2, NEK5, NELFE, NES, NF1, NHERF1, NHSL1, NISCH, NKTR, NLRC3, NLRP4, NLRP7, NMT1, NOL4, NOL4L, NOLC1, NONO, NOP56, NOP58, NOPCHAP1, NOVA1, NPHP3, NPHP4, NPM1, NR6A1, NRDC, NSFL1C, NSG2, NSMCE4A, NSUN2, NTF3, NUAK1, NUCB1, NUCKS1, NUCLEOLIN, NUDC, NUDT10, NUFIP2, NUMA1, NUP188, NUP210L, NUP35, NUP54, NUP88, NUP98, NYAP2, OIP5, OSBP, OSBP2, OSBPL11, OSBPL3, OSBPL6, OSBPL8, OSTF1, OSTM1, OXSR1, PABIR2, PABIR3, PACRGL, PACS1, PACS2, PAG1, PAK1, PAK2, PAK3, PAK5, PALLD, PALM, PARD3, PARG, PATL1, PAXBP1, PBRM1, PCBP1, PCBP2, PCDH1, PCDH10, PCDH7, PCLO, PCM1, PDAP1, PDCD5, PDE12, PDE3B, PDE4B, PDE4D, PDE4DIP, PDHA1, PDLIM4, PDZD4, PDZD8, PEA15, PEAK1, PEBP1, PENK, PEX1, PEX5, PEX5L, PFKM, PGAM1, PGM2L1, PGM3, PGRMC2, PHACTR1, PHACTR3, PHACTR4, PHF14, PHF2, PHF24, PHF8, PHIP, PHLDB1, PHOX2B, PHRF1, PHYHIPL, PI4K2A, PI4KB, PIKFYVE, PIP4P2, PIP5K1C, PITPNC1, PKDREJ, PKP1, PLCG1, PLCH2, PLCL1, PLEC, PLEKHA5, PLEKHH2, PLEKHO2, PLK4, PLPPR1, PLPPR3, PLPPR4, PLXNA2, PLXNA3, PLXNB1, PMFBP1, PNN, PODXL2, POGZ, POLR2A, POLR2B, POLR3E, POM121C, POP1, POU3F2, PPA2, PPAN, PPARGC1A, PPFIA1, PPFIA2, PPFIA3, PPFIBP1, PPID, PPIG, PPIP5K2, PPM1H, PPP1R12A, PPP1R12C, PPP1R18, PPP1R1C, PPP1R2B, PPP1R3E, PPP1R7, PPP1R9A, PPP1R9B, PPP2R5B, PPP2R5E, PPP4R3A, PPP4R4, PPP6R3, PRAM1, PRICKLE2, PRKAB1, PRKAB2, PRKACB, PRKAR1A, PRKAR2B, PRKCD, PRKCE, PROSER2, PRP4K, PRPF3, PRPF38A, PRPF38B, PRPF40A, PRPH, PRR12, PRR36, PRRC2A, PRRC2B, PRRC2C, PRRT2, PRUNE2, PSD, PSD2, PSIP1, PSMA3, PSMA5, PSMD1, PSMD13, PTGES3, PTK2, PTPN1, PTPN11, PTPN2, PTPRA, PTPRD, PTPRE, PTPRN2, PTPRU, PUM1, PUM2, PURB, PWP1, PWWP2A, PWWP3B, PXN, PYGO2, PZP, R3HCC1, R3HDM1, R3HDM2, RAB11FIP2, RAB8A, RABGAP1, RABGAP1L, RABGEF1, RACGAP1, RAD54B, RAF1, RALGAPB, RALGPS1, RAMAC, RANBP10, RANBP2, RANBP3, RAP1GAP2, RAP1GDS1, RAPGEF2, RAPH1, RASAL2, RB1CC1, RBBP6, RBM10, RBM14, RBM15, RBM15B, RBM19, RBM26, RBM33, RBM34, RBM39, RBM5, RBM6, RBM8A, RBPMS, RCC1, RCOR2, RCOR3, REM2, REPS1, REPS2, RERE, RETREG3, RFTN1, RGS12, RIC8A, RIC8B, RIF1, RIMBP2, RIMS1, RIMS2, RIN2, RIOX1, RIPOR2, RNF139, RNF34, RNF40, ROCK2, RP1L1, RPL13, RPL18A, RPL34, RPL4, RPLP0, RPLP2, RPRD1B, RPS3, RPS6, RPS6KA3, RPS6KC1, RPTOR, RRAGC, RRAS2, RSF1, RSL1D1, RTEL1, RTL9, RTN1, RTN2, RTN3, RTN4, RUNDC3A, RUNDC3B, RUNX1T1, RYR3, SACK1B, SACS, SAFB, SAMD14, SAMD9, SARM1, SAYSD1, SBF1, SCAF1, SCAF8, SCAMP3, SCAP, SCARF2, SCG2, SCG5, SCN2A, SCRIB, SEC16A, SEC23IP, SECISBP2L, SENP7, SEPTIN2, SEPTIN4, SEPTIN5, SEPTIN7, SEPTIN9, SERBP1, SERINC1, SETD6, SETX, SF1, SF3B1, SFPQ, SFSWAP, SFTPA1, SGIP1, SGPP1, SGTA, SGTB, SH2B1, SH2B2, SH2B3, SH2D3C, SH3BP4, SH3GL3, SH3PXD2A, SHANK2, SHANK3, SHC3, SHF, SHISA6, SHROOM2, SIM1, SIPA1L2, SIPA1L3, SLAIN1, SLAIN2, SLC12A2, SLC12A6, SLC16A1, SLC16A14, SLC16A2, SLC17A5, SLC18A3, SLC1A2, SLC20A1, SLC20A2, SLC23A2, SLC25A3, SLC25A46, SLC27A2, SLC2A13, SLC30A1, SLC35G2, SLC38A4, SLC39A10, SLC39A7, SLC3A2, SLC43A2, SLC4A10, SLC4A1AP, SLC4A7, SLC66A2, SLC6A17, SLC9A1, SLC9A7, SLIRP, SLITRK5, SLTM, SLU7, SMAP2, SMARCA2, SMARCA4, SMARCC1, SMARCC2, SMCR8, SMG9, SMIM13, SMN1, SMPD3, SNAP91, SNAPC5, SNCG, SNPH, SNRNP27, SNW1, SNX17, SNX24, SNX30, SON, SORBS1, SORBS2, SORBS3, SP110, SPAG9, SPAST, SPATA19, SPATA33, SPATS2, SPECC1L, SPEN, SPINDOC, SPIRE1, SPP1, SPRED1, SPRTN, SPRY4, SPTAN1, SPTBN1, SPTBN5, SQSTM1, SRARP, SRCIN1, SRGAP1, SRGAP2, SRGAP3, SRPK2, SRRM1, SRRM2, SRRM4, SRRT, SRSF1, SRSF11, SRSF12, SRSF2, SRSF5, SRSF6, SRSF9, SSB, SSBP3, SSH2, SSRP1, ST18, STAT3, STAU2, STEAP2, STIM1, STIP1, STK10, STK11, STK11IP, STK31, STK39, STKLD1, STMN1, STMN2, STMN3, STOML2, STOX2, STRIP1, STRN3, STRN4, STUB1, STX16, STX1A, STX7, STXBP1, STXBP5L, SUB1, SULT1C2, SUN2, SUPT16H, SUPT6H, SUSD5, SUZ12, SV2A, SVOP, SYMPK, SYN3, SYNE1, SYNE2, SYNM, SYT13, SYT7, TAC1, TACC2, TAF5L, TANC2, TAOK1, TARS3, TBC1D15, TBC1D23, TBC1D24, TBC1D25, TBC1D4, TBC1D5, TBCK, TC2N, TCEA1, TCEAL3, TCEAL5, TCF12, TCF20, TCIRG1, TCOF1, TCP11L1, TDRD3, TECTA, TECTB, TEPSIN, TEX264, TGM5, TGOLN2, THOC2, THOC5, THRAP3, THSD4, THUMPD1, TJAP1, TJP1, TLE1, TLE5, TLN1, TMCC1, TMEFF1, TMEM132E, TMEM161B, TMEM163, TMEM200A, TMEM201, TMEM9, TMPO, TMPRSS7, TMX1, TNC, TNIK, TNRC6C, TOM1L2, TOMM70, TOP2A, TOP2B, TOP3B, TP53BP1, TP53BP2, TP53I11, TPD52, TPD52L1, TPI1, TPPP, TPR, TRA2A, TRA2B, TRAK1, TRAPPC10, TRAPPC14, TRAPPC9, TRIM2, TRIM28, TRIM3, TRIM32, TRIM46, TRIM63, TRIO, TRIOBP, TRIP11, TRIP12, TRIR, TRPM5, TRPS1, TSC2, TSC22D2, TSC22D4, TTBK1, TTBK2, TTC3, TTC33, TTF1, TTLL6, TTN, TTYH3, TUBB, TXK, TXLNA, TYRO3, U2AF2, U2SURP, UBAP1, UBAP2L, UBE2J1, UBE2K, UBE4B, UBN1, UBP1, UBR1, UBR4, UBXN2B, UFL1, UNCX, UNK, UPB1, USH2A, USO1, USP1, USP20, USP25, USP34, USP7, USP8, USP9X, UTP18, UTP3, VAC14, VAT1L, VCAM1, VCAN, VCL, VDAC2, VGF, VPS13A, VPS13D, VPS26B, VPS28, VPS4A, VPS4B, VPS50, VRK3, VSX2, WAC, WASHC2A, WASHC2C, WBP11, WBP4, WDCP, WDR20, WDR37, WDR43, WDR44, WDR47, WDR55, WDR7, WDTC1, WIPF2, WIZ, WLS, WNK1, WNK2, WTAP, XIRP2, XKR7, XPO4, XRCC1, XRCC6, XRN2, YAF2, YBX1, YTHDC1, YTHDC2, YY1, ZBTB10, ZBTB26, ZBTB44, ZC2HC1A, ZC3H13, ZC3H18, ZC3H4, ZC3HC1, ZCCHC17, ZCCHC8, ZDHHC18, ZDHHC5, ZEB2, ZFAND5, ZFPM1, ZFYVE16, ZIM2, ZIM3, ZMYM4, ZMYND8, ZNF101, ZNF169, ZNF311, ZNF462, ZNF532, ZNF562, ZNF584, ZNF585A, ZNF609, ZNF638, ZNF639, ZNF729, ZNF761, ZNF768, ZNRF2, ZRANB1, ZRANB2, ZYX

Column: media-4.xlsx-Neuron_phospho_Up_500_EnrichR-Term_1; media-4.xlsx-Neuron_phospho_Down_500_EnrichR-Term_1
Genes (260): AAK1, ACVR1, ACVR1B, ACVR2A, ACVR2B, AKT1, AKT2, AKT3, ATM, ATR, AURKA, BCKDK, BMP2K, BMPR1A, BMPR1B, BMPR2, BRAF, BRSK1, BRSK2, BUB1, CAMK1D, CAMK1G, CAMK2A, CAMK2B, CAMK2D, CAMK2G, CAMK4, CAMKK1, CAMKK2, CDC42BPA, CDC42BPB, CDC7, CDK1, CDK10, CDK12, CDK13, CDK14, CDK16, CDK17, CDK18, CDK19, CDK2, CDK3, CDK4, CDK5, CDK6, CDK7, CDK8, CDK9, CDKL1, CDKL5, CHEK1, CHEK2, CHUK, CILK1, CIT, CLK1, CLK2, CLK3, CLK4, CSNK2A1, CSNK2A2, DAPK1, DAPK2, DAPK3, DCLK1, DCLK2, DSTYK, DYRK1A, DYRK1B, DYRK2, DYRK3, DYRK4, EEF2K, EIF2AK1, EIF2AK2, EIF2AK3, EIF2AK4, ERN1, FAM20C, GAK, GCK, GRK1, GRK2, GRK3, GRK4, GRK5, GRK6, GRK7, GSK3A, GSK3B, HASPIN, HIPK1, HIPK2, HIPK3, HIPK4, HUNK, IKBKB, IKBKE, IRAK1, IRAK4, LATS1, LATS2, LRRK2, MAK, MAP2K1, MAP2K2, MAP2K5, MAP3K1, MAP3K10, MAP3K11, MAP3K15, MAP3K19, MAP3K2, MAP3K20, MAP3K21, MAP3K3, MAP3K5, MAP3K6, MAP3K9, MAP4K1, MAP4K4, MAP4K5, MAPK1, MAPK10, MAPK11, MAPK15, MAPK3, MAPK7, MAPK8, MAPK9, MAPKAPK2, MAPKAPK3, MAPKAPK5, MARK1, MARK2, MARK3, MARK4, MASTL, MELK, MINK1, MKNK1, MKNK2, MOK, MOS, MST1, MTOR, MYLK4, MYO3A, MYO3B, NEK1, NEK11, NEK2, NEK3, NEK4, NEK5, NEK6, NEK7, NEK8, NEK9, NIM1K, NLK, NUAK1, NUAK2, OSR1, PAK1, PAK2, PAK3, PAK4, PAK5, PAK6, PASK, PBK, PDK1, PHKG1, PHKG2, PIM1, PIM2, PIM3, PINK1, PKN1, PKN2, PKN3, PLK1, PLK2, PLK3, PLK4, PRKACA, PRKACB, PRKCA, PRKCB, PRKCD, PRKCE, PRKCG, PRKCI, PRKD1, PRKD2, PRKD3, PRKDC, PRKG1, PRKG2, PRKX, RAF1, RIPK1, RIPK2, RIPK3, RIPK4, ROCK1, ROCK2, RPS6KA2, RPS6KA3, RPS6KA4, RPS6KA5, RPS6KA6, SBK1, SGK1, SGK3, SIK2, SIK3, SLK, SMG1, SNRK, SRPK1, SRPK2, SRPK3, STK10, STK11, STK17A, STK24, STK25, STK26, STK3, STK32B, STK32C, STK33, STK38L, TAOK2, TBK1, TGFBR1, TGFBR2, TLK1, TLK2, TNIK, TP53RK, TRPM6, TRPM7, TSSK1B, TSSK2, TSSK6, TTBK1, TTBK2, TTK, UHMK1, ULK1, ULK2, VRK1, VRK2, WNK1, WNK3, WNK4

Column: media-4.xlsx-Neuron_phospho_Up_500_EnrichR-Term_2
Genes (49): ACP1, BDP1, CDC14A, CDC25A, CTDSP1, DUSP1, DUSP10, DUSP14, DUSP22, DUSP26, DUSP29, DUSP3, DUSP4, DUSP9, PDP1, PDP2, PHLPP1, PHLPP2, PHPT1, PPM1A, PPM1B, PPM1D, PPM1F, PPM1G, PPM1L, PPP1CA, PPP2CA, PPP3CA, PPP4C, PPP5C, PPP6C, PTEN, PTP4A3, PTPN1, PTPN11, PTPN12, PTPN2, PTPN23, PTPN6, PTPN7, PTPRA, PTPRC, PTPRE, PTPRF, PTPRJ, PTPRT, PTPRZ1, SCP2, SSH1

Column: media-4.xlsx-Neuron_phospho_Down_500_EnrichR-Gene_symbol
Genes (1959): AAK1, ABCA10, ABCB10, ABCC1, ABCC2, ABCC6, ABCF1, ABCG2, ABHD8, ABI1, ABI2, ABI3BP, ABL1, ABL2, ABLIM1, ABLIM3, ABTB3, ACACA, ACACB, ACADVL, ACIN1, ACLY, ACOD1, ACSS2, ACTR3, ADAM12, ADAM22, ADAM29, ADARB1, ADAT1, ADCY9, ADD1, ADD2, ADD3, ADGRB3, ADGRE3, ADGRG1, ADGRG2, ADGRG6, ADGRL3, ADRM1, AFAP1, AFAP1L1, AFDN, AFG3L2, AFP, AFTPH, AGAP1, AGBL4, AGFG1, AHCTF1, AHCYL2, AHDC1, AHNAK2, AHRR, AIDA, AK8, AKAP12, AKAP17A, AKAP4, AKAP5, AKAP6, AKT1, AKTIP, ALDH1A2, ALDOA, ALDOB, ALKBH4, ALKBH5, ALKBH7, ALMS1, ALOX12, ALOX12B, AMER3, AMOTL2, AMPD2, ANAPC5, ANAPC7, ANK2, ANK3, ANKFY1, ANKHD1, ANKIB1, ANKRD30B, ANKRD31, ANKRD35, ANKRD50, ANKS1A, ANO8, ANP32B, ANP32D, AP1G2, AP1M2, AP1S1, AP2A1, AP3B2, AP3D1, APBA1, APBA2, APBB1IP, APC, APC2, APEH, API5, APOB, APPL1, AQP12A, ARAF, ARFGAP1, ARFGEF2, ARFGEF3, ARG2, ARGLU1, ARHGAP12, ARHGAP17, ARHGAP21, ARHGAP23, ARHGAP25, ARHGAP26, ARHGAP31, ARHGAP32, ARHGAP33, ARHGAP35, ARHGAP39, ARHGAP4, ARHGAP5, ARHGAP6, ARHGAP9, ARHGEF12, ARHGEF16, ARHGEF18, ARHGEF2, ARHGEF25, ARHGEF7, ARID1A, ARID2, ARID3A, ARK2N, ARL6IP4, ARMC2, ARMCX2, ARMCX3, ARMCX4, ARPC5, ARPP19, ARRB1, ARVCF, ASAP1, ASAP2, ASB10, ASMTL, ASPH, ASPM, ASPSCR1, ASXL3, ATF2, ATF6, ATF7IP, ATG2B, ATG4B, ATL1, ATL2, ATN1, ATP10D, ATP13A4, ATP1A3, ATP2B1, ATP2B2, ATP5F1B, ATP6V0A2, ATP8A1, ATP8A2, ATP8B1, ATRX, ATXN2, ATXN2L, ATXN7L3B, AVIL, AXIN1, BAALC, BABAM1, BAD, BAG6, BASP1, BAZ1B, BAZ2A, BAZ2B, BCAS3, BCL10, BCL2L13, BCL9, BCLAF1, BCLAF3, BCOR, BCR, BHLHA15, BICD1, BIN1, BLTP1, BMAL1, BMP2K, BMPR2, BORCS5, BRAF, BRAP, BRD3, BRIP1, BRPF1, BRSK1, BRSK2, BSDC1, BSG, BSN, BST1, BTBD16, BTBD3, BTBD8, BTG4, BUD13, BZW1, C11orf97, C15orf61, C17orf100, C17orf107, C18orf63, C1orf198, C1orf52, C2, C2CD2L, C2CD5, C3, C9orf78, CAB39, CACNA1B, CACNA1C, CACNA2D1, CACNB1, CADM1, CADM3, CADM4, CADPS, CAGE1, CAMK2B, CAMK2G, CAMKK2, CAMKV, CAMSAP1, CAMSAP2, CAMSAP3, CANX, CAP1, CAP2, CAPN12, CAPRIN2, CARHSP1, CARMIL2, CARS1, CASC3, CASK, CASKIN1, CAVIN3, CBARP, CBL, CBLB, CBX1, CBX3, CBX5, CBX8, CC2D1A, CC2D2A, CCDC120, CCDC136, CCDC150, CCDC171, CCDC178, CCDC186, CCDC187, CCDC188, CCDC40, CCDC43, CCDC6, CCDC85A, CCDC86, CCDC88A, CCDC92, CCDC93, CCDC97, CCM2, CCNK, CCNL1, CCNY, CCNYL1, CCT6A, CD109, CD276, CD2BP2, CD84, CD93, CDC20, CDC42EP4, CDH10, CDH11, CDH6, CDH8, CDK13, CDK16, CDK17, CDKL5, CDKN1B, CDR2L, CDS2, CDT1, CEACAM1, CEBPE, CELF2, CELSR3, CEND1, CENPC, CEP120, CEP128, CEP170, CEP170B, CEP290, CEP295, CEP350, CEP41, CEP44, CEP85L, CERT1, CFAP46, CFAP54, CFL1, CGN, CHAMP1, CHAT, CHD1L, CHD2, CHD3, CHD4, CHGA, CHGB, CHMP6, CHP2, CHRNA4, CHRNB3, CHUK, CIRBP, CKAP4, CKAP5, CLASP1, CLASP2, CLCA2, CLEC16A, CLEC5A, CLINT1, CLIP1, CLIP2, CLK1, CLN3, CLNS1A, CLPX, CLVS2, CMYA5, CNGB1, CNKSR2, CNN3, CNNM3, CNOT12, CNOT2, CNOT4, CNP, CNTN5, CNTNAP3B, COIL, COL11A1, COL27A1, COL5A3, COPA, COPB2, COPG2, COPRS, CPD, CPEB4, CPLANE1, CPS1, CRABP1, CRACD, CRKL, CRMP1, CROCC, CRTC1, CRTC3, CRYBG3, CSMD2, CSNK1A1, CSNK1E, CSNK2B, CST9, CSTF3, CT55, CTIF, CTNNA1, CTNNA2, CTNNB1, CTNND1, CTNND2, CTPS1, CTPS2, CTR9, CTTN, CTTNBP2NL, CUBN, CUL3, CUL4B, CWC27, CXADR, CXCR4, CXXC1, CYFIP1, CYLD, CYP1A1, DAB2IP, DACH1, DACT3, DAPK1, DARS1, DBN1, DBNL, DCBLD2, DCHS1, DCLK1, DCLK2, DCLK3, DCX, DDI2, DDX17, DDX21, DDX3X, DDX51, DDX52, DDX54, DEFA5, DEK, DENND1A, DENND4A, DENND4C, DENR, DGCR8, DGKZ, DHPS, DHX57, DHX8, DIP2B, DISP2, DKC1, DLG4, DLG5, DLGAP3, DLGAP4, DLL3, DMC1, DMTN, DMWD, DMXL1, DMXL2, DNAJB2, DNAJC12, DNAJC5, DNAJC6, DNAJC8, DNASE1, DNHD1, DNM1, DNM1L, DNM3, DNMBP, DOCK11, DOCK4, DOCK6, DOCK7, DOCK8, DORIP1, DOT1L, DPEP2, DPPA4, DPYSL2, DPYSL3, DPYSL5, DRC8, DSP, DSPP, DST, DTD1, DTNA, DTWD2, DUSP28, DYNC1H1, DYNC1I1, DYNC1I2, DYNC1LI1, DYNC1LI2, DYRK1B, DYSF, DYTN, EBAG9, ECPAS, ECT2, EDC4, EDRF1, EEF1AKMT2, EEF1B2, EEF1D, EFCAB13, EFCAB6, EFNB3, EFR3B, EGFLAM, EGLN1, EHBP1, EHD1, EI24, EIF2A, EIF2AK3, EIF3CL, EIF3G, EIF3J, EIF4B, EIF4EBP2, EIF4ENIF1, EIF4G2, EIF4G3, EIF5B, ELAVL1, ELAVL4, ELF2, ELF4, ELFN1, ELK4, ELL2, ELMOD3, EMD, EMILIN2, EMILIN3, EML1, EML4, ENAH, ENO1, ENO2, EPB41, EPB41L1, EPB41L3, EPB41L4A, EPB41L5, EPC2, EPHB2, EPHB3, EPHB6, EPN2, EPRS1, EPS15L1, EPSTI1, ERAP2, ERBIN, ERC1, ERO1B, ERV3-1, ESYT1, EVC, EVL, EXO1, EXOC1, EXOC7, EXT1, EYA1, F12, F2RL3, F8, FAM110A, FAM110B, FAM110C, FAM117B, FAM120C, FAM131B, FAM161B, FAM169A, FAM171A1, FAM171A2, FAM171B, FAM177A1, FAM184B, FAM185A, FAM186A, FAM193A, FAM194C, FAM219A, FAM53A, FAM76B, FARP1, FASN, FAT2, FAT4, FBLN5, FBXO41, FBXO42, FBXW12, FBXW9, FCAMR, FEZ1, FGD1, FGF13, FGF14, FGF3, FHDC1, FHOD3, FIP1L1, FKBP15, FKBP4, FLNB, FLNC, FLT4, FMN2, FMNL1, FMNL2, FNBP1L, FNDC3A, FNTA, FOXK1, FOXK2, FRK, FRMD4A, FRMPD2, FRMPD3, FRY, FSD1, FSD1L, FUBP1, FXR1, FXR2, FYN, FYTTD1, G3BP1, G3BP2, GAB2, GAK, GAL, GAP43, GAPVD1, GARS1, GAS2L3, GATAD2A, GBF1, GCKR, GFPT2, GGN, GIGYF2, GIMAP8, GIT1, GLCCI1, GLYATL1, GMIP, GNE, GNG3, GNL1, GOLGB1, GON4L, GPA33, GPATCH1, GPATCH2L, GPATCH3, GPATCH4, GPATCH8, GPD2, GPHN, GPM6A, GPR101, GPR107, GPR137C, GPR155, GPRASP2, GPRC5B, GPRIN1, GPRIN3, GPS1, GPSM1, GRAMD1C, GRIK5, GRIN3B, GRIP1, GRK5, GRM8, GSK3A, GSK3B, GTF2F1, GTF2I, GTF3C1, GTPBP1, GUCY2C, GYG2, GYS1, H1-0, H1-10, H1-2, H1-4, H2BC26, HABP4, HACD3, HAGH, HAL, HAUS6, HBP1, HCFC1, HCN2, HCN3, HCN4, HDAC2, HDAC4, HDGF, HDGFL2, HDLBP, HEATR6, HECTD1, HECTD4, HECW1, HECW2, HELB, HELQ, HELZ, HELZ2, HERC1, HERC2, HERC5, HFE, HGSNAT, HHLA1, HIP1, HLCS, HMCES, HMCN1, HMGA1, HMGCR, HMGCS1, HMGN1, HMGXB4, HNRNPA1, HNRNPA2B1, HNRNPA3, HNRNPC, HNRNPD, HNRNPDL, HNRNPH1, HNRNPK, HNRNPM, HNRNPU, HNRNPUL1, HNRNPUL2, HOMER3, HPSE2, HS6ST2, HSD11B1, HSF2BP, HSP90AA1, HSP90AB1, HSP90B1, HSPA12A, HSPBP1, HSPD1, HTATSF1, HTT, HUWE1, HYCC2, IARS1, IARS2, ICAM1, IDH2, IDUA, IER2, IFIH1, IGBP1, IGF2BP1, IGF2BP2, IGF2BP3, IGF2R, IGFBP5, IGFN1, IGHMBP2, IGL, IGLL1, IKBKG, IL1A, ILF3, INA, INF2, INO80, INPP4A, INPP5E, INPP5F, INSYN2A, INTS1, IPO11, IPO5, IQGAP1, IQSEC1, IQSEC3, IRAK1BP1, IRAK3, IRF2BP1, IRF2BPL, IRS2, IRX1, IRX5, ITGA1, ITGA6, ITGA7, ITPR1, ITSN1, IWS1, JADE2, JAKMIP3, JPH3, JPT1, KANSL1L, KAT7, KAZN, KCMF1, KCNB2, KCND2, KCNH2, KCNH7, KCNQ2, KCNT2, KCTD12, KCTD16, KCTD8, KDM1A, KDM1B, KDM5A, KHSRP, KIAA0408, KIAA0513, KIAA0586, KIAA0930, KIAA1143, KIAA1191, KIAA1210, KIAA1328, KIDINS220, KIF11, KIF1A, KIF20A, KIF21A, KIF21B, KIF2A, KIF4B, KLC1, KLC2, KLHDC10, KLHL11, KLHL41, KLHL42, KMT2A, KMT2D, KNDC1, KNOP1, KPLCE, KPNA3, KRI1, KSR1, KTN1, L1CAM, L1TD1, LAIR1, LAMB1, LAMB3, LAMC3, LAMTOR1, LARGE2, LARP1, LARP1B, LARP4B, LASP1, LATS1, LBR, LCOR, LCT, LDB1, LEMD2, LGALSL, LIG3, LIMA1, LIMK1, LIN28A, LIN28B, LIPE, LMNA, LMNB2, LMTK2, LMTK3, LPGAT1, LRBA, LRCH2, LRFN1, LRIT3, LRPPRC, LRRC32, LRRC4B, LRRC7, LRRFIP2, LSM14A, LUC7L, LUZP1, LYRM1, LYSMD1, LYST, MACF1, MACO1, MADD, MAGI2, MAGI3, MAK16, MALRD1, MANBA, MAP1A, MAP1B, MAP1S, MAP2, MAP2K4, MAP3K12, MAP3K14, MAP3K19, MAP3K2, MAP3K21, MAP3K3, MAP4, MAP4K4, MAP4K5, MAP6, MAP7D1, MAPK10, MAPK8IP3, MAPRE1, MAPRE2, MAPRE3, MAPT, MARCKS, MARCKSL1, MARK1, MARK3, MARK4, MAST1, MAST2, MAST4, MATR3, MAVS, MB21D2, MBD1, MBP, MCF2L, MCHR1, MCM8, MCOLN1, MCRIP1, MDGA2, MDN1, MECP2, MED13L, MED24, MEF2A, MEF2D, MEP1B, MEPCE, MET, METTL2B, MEX3A, MFAP1, MGRN1, MICAL1, MICAL3, MICALL1, MICU1, MINDY1, MINK1, MIOS, MIXL1, MKI67, MLF2, MLH3, MON1A, MON1B, MORC2, MPHOSPH8, MPHOSPH9, MPP2, MPP3, MPRIP, MROH9, MRPL2, MRPL47, MRPS16, MRTFA, MRTFB, MSH6, MST1R, MTCL3, MTMR12, MTMR2, MTMR3, MTMR7, MTMR9, MTR, MTSS1, MTUS2, MUC5AC, MVB12B, MVD, MVP, MYADM, MYCBP2, MYEF2, MYG1, MYH10, MYH11, MYH13, MYH14, MYH6, MYH8, MYH9, MYL12B, MYO18A, MYO5A, MYO9A, MYO9B, MYOZ1, N4BP3, NAA10, NACA, NACAD, NADK2, NAGK, NAP1L4, NAV1, NAV2, NAV3, NBAS, NBEA, NCAM1, NCBP3, NCK2, NCOA2, NCOA6, NCOA7, NCOR1, NDC1, NDEL1, NDRG1, NDRG2, NDRG3, NDRG4, NDST1, NDUFS7, NEB, NEBL, NECAB1, NECTIN1, NEDD4L, NEFH, NEFL, NEFM, NEK1, NEK2, NELFE, NEMF, NEO1, NES, NEU4, NF1, NFAT5, NFATC2, NFKB1, NGFR, NHERF4, NHLH2, NHLRC2, NIBAN2, NIPBL, NISCH, NKX6-1, NLRC5, NLRP8, NMD3, NOL6, NONO, NOP56, NOP58, NOPCHAP1, NOS3, NOVA1, NPAT, NPDC1, NPHP3, NPM1, NR2E3, NRBP1, NRBP2, NRCAM, NRDC, NRG1, NRIP1, NSD1, NSD3, NSFL1C, NSUN2, NT5C1A, NT5C1B, NT5DC1, NT5E, NTNG1, NTPCR, NUBPL, NUDC, NUDT22, NUFIP2, NUMA1, NUMB, NUMBL, NUP153, NUP155, NUP160, NUP188, NUP214, NUP35, NYAP2, NYNRIN, NYX, OBSCN, ODF2, OGA, OGDHL, OGFR, ONECUT1, OPHN1, OPTN, OR10AD1, OR2AK2, OSBP, OSBPL10, OSBPL11, OSBPL5, OSBPL6, OSBPL8, OTUD4, OXR1, PA2G4, PABIR1, PACRGL, PACS1, PACS2, PAF1, PAFAH1B2, PAK1, PAK2, PAK3, PAK5, PALB2, PALLD, PALM, PALM2AKAP2, PALM3, PARD3B, PARD6A, PARN, PARP1, PARP6, PARP9, PATL1, PAXBP1, PAXX, PBDC1, PBRM1, PBX2, PCBP2, PCCB, PCDH1, PCDH10, PCDH15, PCDH7, PCDH8, PCDH9, PCDHGA11, PCDHGA8, PCF11, PCLO, PCM1, PCSK1, PCSK9, PDAP1, PDE1C, PDE4B, PDE4D, PDE4DIP, PDE9A, PDHA1, PDPK1, PDS5A, PDS5B, PDSS2, PEAK1, PEBP4, PELP1, PEX1, PEX19, PEX5, PFDN4, PFN2, PGBD5, PGM1, PGM2L1, PGM3, PGRMC1, PGRMC2, PHACTR3, PHACTR4, PHC3, PHF10, PHF2, PHIP, PHLDB1, PHOSPHO1, PHRF1, PHYHIPL, PI4K2A, PI4KA, PI4KB, PIK3C2G, PIK3CD, PIK3CG, PIK3R5, PIKFYVE, PILRA, PIMREG, PIP4P2, PIPOX, PITHD1, PITX1, PIWIL1, PJA1, PJA2, PKD1L2, PKLR, PKM, PKN1, PKN2, PKP3, PLA2G4D, PLCB1, PLCD1, PLCE1, PLCH2, PLCL1, PLCL2, PLEC, PLEKHA5, PLEKHA6, PLEKHH2, PLEKHO1, PLPP6, PLPPR1, PLPPR3, PLXNA1, PLXNA2, PML, PMM1, PNISR, PNKP, PNN, PODXL, POGZ, POLR2A, POP1, PPFIA2, PPFIA3, PPHLN1, PPID, PPIG, PPIP5K2, PPM1H, PPME1, PPP1R12A, PPP1R18, PPP1R1C, PPP1R2B, PPP1R7, PPP2R3A, PPP2R5B, PPP2R5D, PPP3CB, PPP3CC, PPP4R2, PPP4R3B, PPP6R1, PRAM1, PRCC, PRKAA1, PRKAB1, PRKAB2, PRKACA, PRKAR2A, PRKAR2B, PRKCE, PRKCI, PRKRA, PROB1, PRP4K, PRPF3, PRPF38B, PRPF40A, PRPF8, PRPSAP2, PRR36, PRRC2B, PRRT2, PSD, PSD2, PSD3, PSIP1, PSMA3, PSMA5, PSMD1, PSMD2, PSMD8, PTCD2, PTGES3, PTMS, PTPN12, PTPN2, PTPN23, PTPN9, PTPRF, PTPRN2, PTPRS, PUM2, PVR, PWP1, PWWP2A, PXN, R3HDM1, R3HDM2, RAB11B, RAB11FIP5, RAB12, RAB2B, RAB39A, RAB3GAP1, RAB3GAP2, RAB4B, RAB8B, RABEP1, RABGAP1, RABL6, RAD23A, RAD23B, RAD9B, RAI1, RAI14, RALGAPA1, RALGAPA2, RALGPS2, RALY, RANBP10, RANBP2, RANBP3, RAP1GAP, RAPGEF1, RAPGEF6, RAPH1, RASA1, RASAL2, RB1CC1, RBBP6, RBL2, RBM12B, RBM15, RBM17, RBM25, RBM26, RBM33, RBM6, RBM8A, RBMX, RBMX2, RBMXL1, RC3H2, RCOR2, RCOR3, REEP1, RELCH, RELT, REM2, REP15, REPS1, RERE, RETREG2, RETREG3, REV3L, RFPL4AL1, RFTN1, RFX7, RGPD5, RGS12, RGS3, RGS4, RGS7, RIC1, RIC8A, RIF1, RIMBP2, RIMS1, RIMS2, RIMS3, RINT1, RIPOR1, RMC1, RMDN3, RNF20, RNF214, RNF223, RNPS1, ROBO1, RORB, RP1L1, RPL14, RPL37, RPLP0, RPLP2, RPRD2, RPS10, RPS14, RPS2, RPS27A, RPS28, RPS3, RPS6, RPTOR, RRAS2, RRBP1, RREB1, RSF1, RSL1D1, RSRC2, RTN1, RTN3, RTN4, RUBCN, RUFY3, RUNDC3A, RUNX1T1, RUSF1, RYR1, RYR3, S100A13, SACK1B, SACS, SAFB2, SALL3, SAMD1, SAMD14, SAMD3, SAMD4B, SAMD5, SART1, SART3, SBF1, SCAF1, SCAF8, SCAND3, SCAP, SCAPER, SCCPDH, SCFD1, SCG2, SCML2, SCN2A, SCN3A, SCN9A, SCNN1G, SCRIB, SEC16A, SEC22B, SEC23IP, SEC31A, SEC62, SEMA4C, SEMA6D, SEPTIN2, SEPTIN6, SEPTIN7, SEPTIN9, SERPINA9, SETDB1, SF1, SF3A1, SF3B1, SF3B2, SFXN4, SGIP1, SGTA, SH2D3C, SH3BP4, SH3BP5L, SH3KBP1, SH3PXD2A, SH3RF2, SHANK1, SHANK2, SHANK3, SHC1, SHISA6, SHISAL2A, SHROOM2, SHROOM3, SHTN1, SIK2, SIK3, SIN3A, SIPA1L2, SIRT2, SKAP2, SKIC2, SKOR2, SLAIN2, SLAMF1, SLC12A2, SLC12A6, SLC15A1, SLC16A1, SLC16A14, SLC1A2, SLC1A4, SLC22A24, SLC25A22, SLC2A13, SLC35F4, SLC35G2, SLC38A7, SLC39A10, SLC39A6, SLC4A8, SLC8A2, SLC9A1, SLITRK6, SLK, SLTM, SMAP2, SMARCA4, SMARCA5, SMARCAD1, SMARCC1, SMARCC2, SMC2, SMC3, SMC4, SMIM13, SMN1, SMPD3, SNAP91, SNAPC1, SNCAIP, SNCG, SND1, SNED1, SNRNP200, SNRNP70, SNTB2, SNW1, SNX11, SNX17, SNX27, SNX30, SNX4, SOBP, SON, SORBS1, SORBS2, SORT1, SOS1, SOX11, SP4, SPAG9, SPAST, SPATA31D3, SPATA4, SPATS2, SPCS2, SPECC1, SPECC1L, SPEF2, SPEN, SPG11, SPIDR, SPINDOC, SPIRE2, SPOCD1, SPRY4, SPRYD3, SPSB1, SPTAN1, SPTBN1, SPTBN2, SPTBN4, SRC, SRCIN1, SRGAP2, SRGAP3, SRPK1, SRRM1, SRRM2, SRRM4, SRSF1, SRSF10, SRSF11, SRSF12, SRSF2, SRSF4, SRSF5, SRSF7, SRSF9, SSB, SSBP2, SSBP3, SSBP4, SSC5D, SSH2, SSRP1, ST13, ST18, ST6GALNAC1, STAC2, STAT1, STAU2, STEAP2, STK26, STK32C, STMN1, STMN2, STMN3, STMN4, STRIP1, STRN3, STT3B, STUB1, STX18, STX1A, STX1B, STXBP1, STXBP5, SUB1, SUDS3, SUFU, SUGP2, SUGT1, SUN2, SUSD5, SV2A, SV2B, SVIL, SYCP1, SYDE1, SYMPK, SYN1, SYN2, SYN3, SYNE1, SYNE2, SYNJ1, SYNM, SYNRG, SYT1, SYT3, SYT4, SZRD1, SZT2, TAB3, TAC1, TACC2, TAF9B, TAGLN3, TAL1, TANC2, TAS2R50, TBC1D10B, TBC1D22A, TBC1D22B, TBC1D24, TBC1D2B, TBC1D9B, TBL2, TBXA2R, TCEA1, TCEAL3, TCN1, TCOF1, TCP1, TEFM, TENM1, TENM3, TERF2, TERF2IP, TET1, TEX2, TFE3, TFIP11, TFPT, TGFBRAP1, TGM6, TGOLN2, THBS2, THOC5, THRAP3, THSD7B, THUMPD1, THYN1, TIAM1, TICRR, TIPARP, TJP1, TLE3, TLE4, TLE5, TLN2, TLR1, TMCC1, TMEM11, TMEM116, TMEM132A, TMEM132E, TMEM163, TMEM200A, TMEM245, TMEM74B, TMPO, TMPRSS9, TMX1, TMX2, TNFRSF11B, TNFRSF1B, TNIK, TNPO2, TNR, TOM1, TOP2A, TOP2B, TOP6BL, TOPORS, TP53BP1, TP53I11, TPD52L1, TPD52L2, TPI1, TPPP, TRA2A, TRA2B, TRAFD1, TRAK1, TRAP1, TRAPPC10, TRAPPC8, TRIM2, TRIM28, TRIM33, TRIM36, TRIM46, TRIM65, TRIM67, TRIO, TRIOBP, TRIP11, TRIP12, TRPM2, TRPM4, TRPV4, TSC1, TSC2, TSC22D1, TSC22D2, TSHZ3, TSLIG2, TSR1, TTC21A, TTC3, TTC33, TTC7B, TTC9C, TTLL3, TTN, TUBA1C, TUBB, TULP1, TUT4, UBA1, UBAP2L, UBE2E1, UBE2O, UBE3B, UBE4B, UBFD1, UBQLN1, UBQLN4, UBR1, UBR4, UBXN1, UBXN2B, UBXN7, UCHL3, UCP3, UFD1, UFL1, UGCG, UGGT2, UHRF2, UNC13A, UNC13B, UNC13D, UNC45A, UNC5C, UNCX, URB1, USP10, USP11, USP14, USP15, USP24, USP31, USP39, USP40, USP42, USP47, USP5, USP7, USP8, USP9X, UTP14A, UTRN, UTY, VAC14, VAMP4, VAPB, VAT1L, VAV2, VCAM1, VCL, VCPIP1, VDAC1, VDAC2, VIM, VIPAS39, VIRMA, VPS13B, VPS13C, VPS13D, VPS26A, VPS26B, VPS50, VPS54, VSX2, VWA5B2, VWA8, WAPL, WASF2, WASF3, WASHC2A, WDFY3, WDHD1, WDPCP, WDR11, WDR19, WDR20, WDR26, WDR35, WDR37, WDR44, WDR47, WDR55, WDR7, WDR77, WDR90, WDR91, WIPF2, WIPI2, WIZ, WNK1, WNK2, WNK3, WRNIP1, XKR4, XKR7, XPC, XPO1, XPR1, XRCC1, XRN2, YAF2, YBX1, YEATS2, YLPM1, YTHDF1, YWHAG, ZBED1, ZC2HC1A, ZC3H18, ZC3H4, ZDHHC5, ZEB1, ZFAND4, ZFHX4, ZFP37, ZFP64, ZFP91, ZFR, ZFYVE16, ZFYVE19, ZKSCAN1, ZMYM2, ZMYND8, ZNF101, ZNF106, ZNF185, ZNF275, ZNF300, ZNF316, ZNF318, ZNF326, ZNF428, ZNF469, ZNF502, ZNF532, ZNF565, ZNF572, ZNF579, ZNF587, ZNF608, ZNF616, ZNF618, ZNF622, ZNF638, ZNF644, ZNF646, ZNF692, ZNF701, ZNF707, ZNF718, ZNF750, ZNF768, ZNF775, ZNFX1, ZNRF1, ZNRF2, ZPR1, ZRANB2, ZSWIM8, ZZEF1
